Paper: PMC9192199
Gene lists read by software from the paper's tables and supplementary files (Rummagene). Names were converted to human gene symbols, whatever the organism studied; row order is not kept.

Column: 6877283.f1.docx-1-Target_genes
Caption: Supplementary Figure 1: The content of ROS in sperm with or without H2O2. Supplementary Figure 2: Locus mapping information of tsRNAs in different tRNAs for Con and OS sperm. Supplementary Figure 3: Behavior in female offspring generated from sperm 29-34 nt RNA injection. Supplementary Figure 4: Behavior in female offspring generated from synthetic RNA injection. Supplementary Figure 5: Metabolic parameters in female offspring generated from synthetic RNA injection. Supplementary Table 1: Sequences of synthetic tsRNAs and scrambled RNA injected into normal zygotes. Supplementary Table 2: Nucleotide sequences of specific primers for qRT-PCR. Supplementary Table 3: Abundance of sperm 5′-tsRNAs in Con and OS sperm. Supplementary Table 4: Summary of outcome after sperm 30-40 nt RNAs and water injection into normal zygotes. Supplementary Table 5: Body composition and fasting blood glucose in F1 male mice at 17 weeks of age. Supplementary Table 6: Body composition and fasting blood glucose in F1 female mice at 17 weeks of age  Click here for additional data file
Genes (6): G6PC1 GAPDH LIPE LPL PCK2 PNPLA2
